Paper: PMC12345293
Source: Rummagene, which extracts columns of genes from supplementary tables. Genes are given as human symbols even where the study used another organism, and not in the table's order.

Column: Table_1.docx-0-Genes
Genes (9): ALK, BRAF, EGFR, KRAS, MET, NRAS, PIK3CA, RET, ROS1

Column: Table_1.docx-1-Genes
Genes (10): ALK, BRAF, EGFR, ERBB2, KRAS, MET, NRAS, PIK3CA, RET, ROS1
